Paper: PMC12016232
Source: Rummagene, which extracts columns of genes from supplementary tables. Genes are given as human symbols even where the study used another organism, and not in the table's order.

Column: 12885_2025_14124_MOESM2_ESM.xlsx-Table_S1-Unnamed_2
Genes (54): ANGPT2 ARG1 CCL2 CCL3 CCL5 CCR5 CEACAM5 CLEC6A CLEC7A CSF1 CSF2 CSF2RB CSF3 CXCL10 CXCL11 CXCL12 CXCL8 CXCL9 CXCR2 CXCR4 FGF2 FOXP3 GFUS IFNA1 IFNB1 IFNG IFNL1 IFNLR1 IL10 IL10RB IL12A IL17A IL1B IL22 IL22RA1 IL23A IL33 IL4 IL5 IL6 LGALS1 LGALS3 LGALS9 MUC4 NOS2 OLR1 PNP PTGES PTGES2 PTGS2 SLC27A2 TGFB1 TNF VEGFA

Column: 12885_2025_14124_MOESM2_ESM.xlsx-Table_S2-Unnamed_1
Genes (15): CCL5 CCR5 CLEC7A CXCL8 CXCR2 CXCR4 FOXP3 IFNA1 IFNL1 PTGES PTGES2 PTGS2 SLC27A2 TNF VEGFA
